Paper: PMC8964019
Source: Rummagene, which extracts columns of genes from supplementary tables. Genes are given as human symbols even where the study used another organism, and not in the table's order.

Column: Table_2.docx-0-ctrl_vs_15_min
Caption: Venn diagram was constructed ( Figure 1E ; full gene list is showed in **Supplementary Table S2**)  Click here for additional data file
Genes (14): DERL2 DUSP1 ECE2 FILIP1L HMGA2 KBTBD8 LMBRD2 LRRK2 MBLAC2 PHF1 RMI2 STK36 TECR TMPRSS6

Column: Table_2.docx-0-ctrl_vs_4_h
Caption: Venn diagram was constructed ( Figure 1E ; full gene list is showed in **Supplementary Table S2**)  Click here for additional data file
Genes (55): APC ATRX BCL6 BRD10 C11orf65 CCDC148 CCDC88A CCNF CD244 CDC6 CENPE CHADL CHD9 CHRM4 CLK4 CREBL2 CWC22 DCLK2 DGCR8 EFCAB7 EGR3 ESF1 FOXP2 GORAB H4C12 HLTF KIF20B KTN1 MYRIP NAA16 NBEA NHS OXLD1 PARD3B PLP1 PPIAL4A PPIG PSD3 RELT RGPD3 RORB SCLT1 SH3KBP1 SLC50A1 SLCO5A1 SLF1 TBC1D25 TOMM6 TRPM7 TTBK2 VPS13A VPS13C ZFY ZNF236 ZNF534

Column: Table_2.docx-0-ctrl_vs_4_h_15_min_vs_4_h
Caption: Venn diagram was constructed ( Figure 1E ; full gene list is showed in **Supplementary Table S2**)  Click here for additional data file
Genes (20): ANKRD12 ARL5B BCL2 CCN2 CHAC1 DDIT3 DHFR DUSP8 FAM135A FOS FOSB FRMD4B HFM1 LINGO1 MAFF MIDN RASAL2 SYNC UNC45B YOD1

Column: Table_2.docx-0-15_min_vs_4_h
Caption: Venn diagram was constructed ( Figure 1E ; full gene list is showed in **Supplementary Table S2**)  Click here for additional data file
Genes (47): AMOTL2 ASCL2 ATOH8 BANP CREBRF FNIP2 FRAT2 FZD4 GADD45A GAS1 GEM GMEB2 GPR176 GSTA2 HES1 HMGCR ID2 IDI1 IER5L LFNG LMNB1 LMX1B MDGA2 MSMO1 MTHFD2 MYH7B N4BP2 PKNOX1 RASL11A RTN4RL1 SAMD4A SEC24A SGIP1 SGK1 SMAD6 SYNPO TBC1D2 TNRC18 TRIB1 TXNIP WDR37 ZC3H6 ZCCHC7 ZNF202 ZNF239 ZNF569 ZSWIM3

Column: Table_4.xlsx-Integrated_meanRank_2_SUPPLE-TF
Caption: established computational ChEA3 TF tool that offers a better understanding of gene regulatory networks. **Supplementary Table S4**  Click here for additional data file
Genes (1609): ADNP ADNP2 AEBP1 AEBP2 AHCTF1 AHDC1 AHR AHRR AIRE AKAP8 AKAP8L AKNA ALX1 ALX3 ALX4 ANHX ANKZF1 AR ARGFX ARHGAP35 ARID2 ARID3A ARID3B ARID3C ARID5A ARID5B ARNT ARNT2 ARX ASCL1 ASCL2 ASCL3 ASCL4 ASCL5 ASH1L ATF1 ATF2 ATF3 ATF4 ATF5 ATF6 ATF6B ATF7 ATMIN ATOH1 ATOH7 ATOH8 BACH1 BACH2 BARHL1 BARHL2 BARX1 BARX2 BATF BATF2 BATF3 BAZ2A BAZ2B BBX BCL11A BCL11B BCL6 BCL6B BHLHA15 BHLHA9 BHLHE22 BHLHE23 BHLHE40 BHLHE41 BMAL1 BMAL2 BNC1 BNC2 BPTF BRF2 BSX CAMTA1 CAMTA2 CARF CASZ1 CBLL2 CBX2 CC2D1A CCDC17 CDC5L CDX1 CDX2 CDX4 CEBPA CEBPB CEBPD CEBPE CEBPG CEBPZ CENPA CENPB CENPS CENPT CENPX CGGBP1 CHAMP1 CHCHD3 CIC CLOCK CPEB1 CPXCR1 CREB1 CREB3 CREB3L1 CREB3L2 CREB3L3 CREB3L4 CREB5 CREBL2 CREBZF CREM CRX CSRNP1 CSRNP2 CSRNP3 CTCF CTCFL CUX1 CUX2 CXXC1 CXXC4 CXXC5 DACH1 DACH2 DBP DBX1 DBX2 DDIT3 DEAF1 DLX1 DLX2 DLX3 DLX4 DLX5 DLX6 DMBX1 DMRT1 DMRT2 DMRT3 DMRTA1 DMRTA2 DMRTB1 DMRTC2 DMTF1 DNMT1 DNTTIP1 DOT1L DPF1 DPF3 DPRX DR1 DRAP1 DRGX DUX4 DUXA DZIP1 E2F1 E2F2 E2F3 E2F4 E2F5 E2F6 E2F7 E2F8 E4F1 EBF1 EBF2 EBF3 EBF4 EEA1 EGR1 EGR2 EGR3 EGR4 EHF ELF1 ELF2 ELF3 ELF4 ELF5 ELK1 ELK3 ELK4 EMX1 EMX2 EN1 EN2 EOMES EPAS1 ERF ERG ESR1 ESR2 ESRRA ESRRB ESRRG ESX1 ETS1 ETS2 ETV1 ETV2 ETV3 ETV3L ETV4 ETV5 ETV6 ETV7 EVX1 EVX2 FAM170A FBXL19 FERD3L FEV FEZF1 FEZF2 FIGLA FIZ1 FLI1 FLYWCH1 FOS FOSB FOSL1 FOSL2 FOXA1 FOXA2 FOXA3 FOXB1 FOXB2 FOXC1 FOXC2 FOXD1 FOXD2 FOXD3 FOXD4 FOXD4L1 FOXD4L3 FOXD4L4 FOXD4L5 FOXD4L6 FOXE1 FOXE3 FOXF1 FOXF2 FOXG1 FOXH1 FOXI1 FOXI2 FOXI3 FOXJ1 FOXJ2 FOXJ3 FOXK1 FOXK2 FOXL1 FOXL2 FOXM1 FOXN1 FOXN2 FOXN3 FOXN4 FOXO1 FOXO3 FOXO4 FOXO6 FOXP1 FOXP2 FOXP3 FOXP4 FOXQ1 FOXR1 FOXR2 FOXS1 GABPA GATA1 GATA2 GATA3 GATA4 GATA5 GATA6 GATAD2A GATAD2B GBX1 GBX2 GCM1 GCM2 GFI1 GFI1B GLI1 GLI2 GLI3 GLI4 GLIS1 GLIS2 GLIS3 GLMP GLYR1 GMEB1 GMEB2 GPBP1 GPBP1L1 GRHL1 GRHL2 GRHL3 GSC GSC2 GSX1 GSX2 GTF2B GTF2I GTF2IRD1 GTF2IRD2 GTF2IRD2B GTF3A GZF1 HAND1 HAND2 HBP1 HDX HELT HES1 HES2 HES3 HES4 HES5 HES6 HES7 HESX1 HEY1 HEY2 HEYL HHEX HIC1 HIC2 HIF1A HIF3A HINFP HIVEP1 HIVEP2 HIVEP3 HLF HLX HMBOX1 HMG20A HMG20B HMGA1 HMGA2 HMGN3 HMX1 HMX2 HMX3 HNF1A HNF1B HNF4A HNF4G HOMEZ HOXA1 HOXA10 HOXA11 HOXA13 HOXA2 HOXA3 HOXA4 HOXA5 HOXA6 HOXA7 HOXA9 HOXB1 HOXB13 HOXB2 HOXB3 HOXB4 HOXB5 HOXB6 HOXB7 HOXB8 HOXB9 HOXC10 HOXC11 HOXC12 HOXC13 HOXC4 HOXC5 HOXC6 HOXC8 HOXC9 HOXD1 HOXD10 HOXD11 HOXD12 HOXD13 HOXD3 HOXD4 HOXD8 HOXD9 HSF1 HSF2 HSF4 HSF5 HSFX1 HSFX2 HSFY1 HSFY2 IKZF1 IKZF2 IKZF3 IKZF4 IKZF5 INSM1 INSM2 IRF1 IRF2 IRF3 IRF4 IRF5 IRF6 IRF7 IRF8 IRF9 IRX1 IRX2 IRX3 IRX4 IRX5 IRX6 ISL1 ISL2 ISX JAZF1 JDP2 JRK JRKL JUN JUNB JUND KAT7 KCMF1 KCNIP3 KDM2A KDM2B KDM5B KIN KLF1 KLF10 KLF11 KLF12 KLF13 KLF14 KLF15 KLF16 KLF17 KLF2 KLF3 KLF4 KLF5 KLF6 KLF7 KLF8 KLF9 KMT2A KMT2B L3MBTL1 L3MBTL3 L3MBTL4 LBX1 LBX2 LCOR LCORL LEF1 LEUTX LHX1 LHX2 LHX3 LHX4 LHX5 LHX6 LHX8 LHX9 LIN28A LIN28B LIN54 LMX1A LMX1B LTF LYL1 MAF MAFA MAFB MAFF MAFG MAFK MAX MAZ MBD1 MBD2 MBD3 MBD4 MBD6 MBNL2 MECOM MECP2 MEF2A MEF2B MEF2C MEF2D MEIS1 MEIS2 MEIS3 MEOX1 MEOX2 MESP1 MESP2 MGA MITF MIXL1 MKX MLX MLXIP MLXIPL MNT MNX1 MSANTD1 MSANTD3 MSANTD4 MSC MSGN1 MSX1 MSX2 MTERF1 MTERF2 MTERF3 MTERF4 MTF1 MTF2 MXD1 MXD3 MXD4 MXI1 MYB MYBL1 MYBL2 MYC MYCL MYCN MYF5 MYF6 MYNN MYOD1 MYOG MYPOP MYRF MYRFL MYSM1 MYT1 MYT1L MZF1 NACC2 NAIF1 NANOG NANOGNB NANOGP8 NCOA1 NCOA2 NCOA3 NEUROD1 NEUROD2 NEUROD4 NEUROD6 NEUROG1 NEUROG2 NEUROG3 NFAT5 NFATC1 NFATC2 NFATC3 NFATC4 NFE2 NFE2L1 NFE2L2 NFE2L3 NFIA NFIB NFIC NFIL3 NFIX NFKB1 NFKB2 NFX1 NFXL1 NFYA NFYB NFYC NHLH1 NHLH2 NKRF NME2 NOBOX NOTO NPAS1 NPAS2 NPAS3 NPAS4 NR0B1 NR1D1 NR1D2 NR1H2 NR1H3 NR1H4 NR1I2 NR1I3 NR2C1 NR2C2 NR2E1 NR2E3 NR2F1 NR2F2 NR2F6 NR3C1 NR3C2 NR4A1 NR4A2 NR4A3 NR5A1 NR5A2 NR6A1 NRF1 NRL OLIG1 OLIG2 OLIG3 ONECUT1 ONECUT2 ONECUT3 OSR1 OSR2 OTP OTX1 OTX2 OVOL1 OVOL2 OVOL3 PA2G4 PATZ1 PAX1 PAX2 PAX3 PAX4 PAX5 PAX6 PAX7 PAX8 PAX9 PBX1 PBX2 PBX3 PBX4 PCGF2 PCGF6 PDX1 PEG3 PGR PHF1 PHF20 PHF21A PHOX2A PHOX2B PIN1 PITX1 PITX2 PITX3 PKNOX1 PKNOX2 PLAG1 PLAGL1 PLAGL2 PLSCR1 POGK POU1F1 POU2AF1 POU2F1 POU2F2 POU2F3 POU3F1 POU3F2 POU3F3 POU3F4 POU4F1 POU4F2 POU4F3 POU5F1 POU5F1B POU5F2 POU6F1 POU6F2 PPARA PPARD PPARG PRDM1 PRDM10 PRDM12 PRDM13 PRDM14 PRDM15 PRDM16 PRDM2 PRDM4 PRDM5 PRDM6 PRDM8 PRDM9 PREB PRMT3 PROP1 PROX1 PROX2 PRR12 PRRX1 PRRX2 PTF1A PURA PURB PURG RAG1 RARA RARB RARG RAX RAX2 RBAK RBCK1 RBPJ RBPJL RBSN REL RELA RELB REPIN1 REST REXO4 RFX1 RFX2 RFX3 RFX4 RFX5 RFX6 RFX7 RFX8 RHOXF1 RHOXF2 RHOXF2B RLF RORA RORB RORC RREB1 RUNX1 RUNX2 RUNX3 RXRA RXRB RXRG SAFB SAFB2 SALL1 SALL2 SALL3 SALL4 SATB1 SATB2 SCAND3 SCMH1 SCML4 SCRT1 SCRT2 SCX SEBOX SETBP1 SETDB1 SETDB2 SGSM2 SHOX SHOX2 SIM1 SIM2 SIX1 SIX2 SIX3 SIX4 SIX5 SIX6 SKI SKIL SKOR1 SKOR2 SLC2A4RG SMAD1 SMAD3 SMAD4 SMAD5 SMAD9 SMYD3 SNAI1 SNAI2 SNAI3 SNAPC2 SNAPC4 SNAPC5 SOHLH1 SOHLH2 SON SOX1 SOX10 SOX11 SOX12 SOX13 SOX14 SOX15 SOX17 SOX18 SOX2 SOX21 SOX3 SOX30 SOX4 SOX5 SOX6 SOX7 SOX8 SOX9 SP1 SP100 SP110 SP140 SP140L SP2 SP3 SP4 SP5 SP6 SP7 SP8 SP9 SPDEF SPEN SPI1 SPIB SPIC SPZ1 SRCAP SREBF1 SREBF2 SRF SRY ST18 STAT1 STAT2 STAT3 STAT4 STAT5A STAT5B STAT6 TAL1 TAL2 TBP TBPL1 TBPL2 TBR1 TBX1 TBX10 TBX15 TBX18 TBX19 TBX2 TBX20 TBX21 TBX22 TBX3 TBX4 TBX5 TBX6 TBXT TCF12 TCF15 TCF20 TCF21 TCF23 TCF24 TCF3 TCF4 TCF7 TCF7L1 TCF7L2 TCFL5 TEAD1 TEAD2 TEAD3 TEAD4 TEF TERB1 TERF1 TERF2 TET1 TET2 TET3 TFAP2A TFAP2B TFAP2C TFAP2D TFAP2E TFAP4 TFCP2 TFCP2L1 TFDP1 TFDP2 TFDP3 TFE3 TFEB TFEC TGIF1 TGIF2 TGIF2LX TGIF2LY THAP1 THAP10 THAP11 THAP12 THAP2 THAP3 THAP4 THAP5 THAP6 THAP7 THAP8 THAP9 THRA THRB THYN1 TIGD1 TIGD2 TIGD3 TIGD4 TIGD5 TIGD6 TIGD7 TLX1 TLX2 TLX3 TMF1 TOPORS TP53 TP63 TP73 TPRX1 TRAFD1 TRERF1 TRPS1 TSC22D1 TSHZ1 TSHZ2 TSHZ3 TTF1 TWIST1 TWIST2 UBP1 UNCX USF1 USF2 USF3 VAX1 VAX2 VDR VENTX VEZF1 VSX1 VSX2 WIZ WT1 XBP1 XPA YBX1 YBX2 YBX3 YY1 YY2 ZBED1 ZBED11 ZBED2 ZBED3 ZBED4 ZBED5 ZBED6 ZBTB1 ZBTB10 ZBTB11 ZBTB12 ZBTB14 ZBTB16 ZBTB17 ZBTB18 ZBTB2 ZBTB20 ZBTB21 ZBTB22 ZBTB24 ZBTB25 ZBTB26 ZBTB3 ZBTB32 ZBTB33 ZBTB34 ZBTB35 ZBTB37 ZBTB38 ZBTB39 ZBTB4 ZBTB40 ZBTB41 ZBTB42 ZBTB43 ZBTB44 ZBTB45 ZBTB46 ZBTB47 ZBTB48 ZBTB49 ZBTB5 ZBTB6 ZBTB7A ZBTB7B ZBTB7C ZBTB8A ZBTB8B ZBTB9 ZC3H8 ZEB1 ZEB2 ZFAT ZFHX2 ZFHX3 ZFHX4 ZFP1 ZFP14 ZFP2 ZFP28 ZFP3 ZFP30 ZFP37 ZFP41 ZFP42 ZFP57 ZFP62 ZFP64 ZFP69 ZFP69B ZFP82 ZFP90 ZFP91 ZFP92 ZFPM1 ZFPM2 ZFX ZFY ZGLP1 ZGPAT ZHX1 ZHX2 ZHX3 ZIC1 ZIC2 ZIC3 ZIC4 ZIC5 ZIK1 ZIM2 ZIM3 ZKSCAN1 ZKSCAN2 ZKSCAN3 ZKSCAN4 ZKSCAN5 ZKSCAN7 ZKSCAN8 ZMAT1 ZMAT4 ZNF10 ZNF100 ZNF101 ZNF107 ZNF112 ZNF114 ZNF117 ZNF12 ZNF121 ZNF124 ZNF132 ZNF133 ZNF134 ZNF135 ZNF136 ZNF138 ZNF14 ZNF140 ZNF141 ZNF142 ZNF143 ZNF146 ZNF148 ZNF154 ZNF155 ZNF157 ZNF16 ZNF160 ZNF165 ZNF169 ZNF17 ZNF174 ZNF175 ZNF177 ZNF18 ZNF180 ZNF181 ZNF182 ZNF184 ZNF189 ZNF19 ZNF195 ZNF197 ZNF2 ZNF20 ZNF200 ZNF202 ZNF205 ZNF207 ZNF208 ZNF211 ZNF212 ZNF213 ZNF214 ZNF215 ZNF217 ZNF219 ZNF22 ZNF221 ZNF222 ZNF223 ZNF224 ZNF225 ZNF226 ZNF227 ZNF229 ZNF23 ZNF230 ZNF232 ZNF233 ZNF234 ZNF235 ZNF236 ZNF239 ZNF24 ZNF248 ZNF25 ZNF250 ZNF251 ZNF253 ZNF254 ZNF256 ZNF257 ZNF26 ZNF260 ZNF263 ZNF264 ZNF266 ZNF267 ZNF268 ZNF273 ZNF274 ZNF275 ZNF276 ZNF277 ZNF28 ZNF280A ZNF280B ZNF280C ZNF280D ZNF281 ZNF282 ZNF283 ZNF284 ZNF285 ZNF286A ZNF287 ZNF292 ZNF296 ZNF3 ZNF30 ZNF300 ZNF302 ZNF304 ZNF311 ZNF316 ZNF317 ZNF318 ZNF319 ZNF32 ZNF320 ZNF322 ZNF324 ZNF324B ZNF326 ZNF329 ZNF331 ZNF333 ZNF334 ZNF335 ZNF337 ZNF33A ZNF33B ZNF34 ZNF341 ZNF343 ZNF345 ZNF346 ZNF347 ZNF35 ZNF350 ZNF354A ZNF354B ZNF354C ZNF358 ZNF362 ZNF365 ZNF366 ZNF367 ZNF37A ZNF382 ZNF383 ZNF384 ZNF385A ZNF385B ZNF385C ZNF385D ZNF391 ZNF394 ZNF395 ZNF396 ZNF397 ZNF398 ZNF404 ZNF407 ZNF408 ZNF41 ZNF410 ZNF414 ZNF415 ZNF416 ZNF417 ZNF418 ZNF419 ZNF420 ZNF423 ZNF425 ZNF426 ZNF428 ZNF429 ZNF43 ZNF430 ZNF431 ZNF432 ZNF433 ZNF436 ZNF438 ZNF439 ZNF44 ZNF440 ZNF441 ZNF442 ZNF443 ZNF444 ZNF445 ZNF446 ZNF449 ZNF45 ZNF451 ZNF454 ZNF460 ZNF461 ZNF462 ZNF467 ZNF468 ZNF469 ZNF470 ZNF471 ZNF473 ZNF474 ZNF479 ZNF48 ZNF480 ZNF483 ZNF484 ZNF485 ZNF486 ZNF487 ZNF488 ZNF490 ZNF491 ZNF492 ZNF493 ZNF496 ZNF497 ZNF500 ZNF501 ZNF502 ZNF503 ZNF506 ZNF507 ZNF510 ZNF511 ZNF512 ZNF512B ZNF513 ZNF514 ZNF516 ZNF517 ZNF518A ZNF518B ZNF519 ZNF521 ZNF524 ZNF525 ZNF526 ZNF527 ZNF528 ZNF529 ZNF530 ZNF532 ZNF534 ZNF536 ZNF540 ZNF541 ZNF543 ZNF544 ZNF546 ZNF547 ZNF548 ZNF549 ZNF550 ZNF551 ZNF552 ZNF554 ZNF555 ZNF556 ZNF557 ZNF558 ZNF559 ZNF560 ZNF561 ZNF562 ZNF563 ZNF564 ZNF565 ZNF566 ZNF567 ZNF568 ZNF569 ZNF57 ZNF570 ZNF571 ZNF572 ZNF573 ZNF574 ZNF575 ZNF576 ZNF577 ZNF578 ZNF579 ZNF580 ZNF581 ZNF582 ZNF583 ZNF584 ZNF585A ZNF585B ZNF586 ZNF587 ZNF587B ZNF589 ZNF592 ZNF594 ZNF595 ZNF596 ZNF597 ZNF598 ZNF599 ZNF600 ZNF605 ZNF606 ZNF607 ZNF608 ZNF609 ZNF610 ZNF611 ZNF613 ZNF614 ZNF615 ZNF616 ZNF618 ZNF619 ZNF620 ZNF621 ZNF623 ZNF624 ZNF625 ZNF626 ZNF627 ZNF628 ZNF629 ZNF630 ZNF639 ZNF641 ZNF644 ZNF646 ZNF648 ZNF649 ZNF652 ZNF653 ZNF654 ZNF655 ZNF658 ZNF66 ZNF660 ZNF662 ZNF664 ZNF665 ZNF667 ZNF668 ZNF669 ZNF670 ZNF671 ZNF672 ZNF674 ZNF675 ZNF676 ZNF677 ZNF678 ZNF679 ZNF680 ZNF681 ZNF682 ZNF683 ZNF684 ZNF687 ZNF688 ZNF689 ZNF69 ZNF691 ZNF692 ZNF695 ZNF696 ZNF697 ZNF699 ZNF7 ZNF70 ZNF700 ZNF701 ZNF703 ZNF704 ZNF705A ZNF705B ZNF705D ZNF705G ZNF706 ZNF707 ZNF708 ZNF709 ZNF71 ZNF710 ZNF711 ZNF713 ZNF714 ZNF716 ZNF717 ZNF718 ZNF721 ZNF724 ZNF726 ZNF727 ZNF728 ZNF729 ZNF730 ZNF732 ZNF735 ZNF736 ZNF737 ZNF74 ZNF740 ZNF746 ZNF747 ZNF749 ZNF750 ZNF75A ZNF75D ZNF76 ZNF761 ZNF763 ZNF764 ZNF765 ZNF766 ZNF768 ZNF77 ZNF770 ZNF771 ZNF772 ZNF773 ZNF774 ZNF775 ZNF776 ZNF777 ZNF778 ZNF780A ZNF780B ZNF782 ZNF783 ZNF784 ZNF785 ZNF786 ZNF787 ZNF789 ZNF79 ZNF790 ZNF791 ZNF792 ZNF793 ZNF799 ZNF8 ZNF80 ZNF800 ZNF804A ZNF804B ZNF805 ZNF808 ZNF81 ZNF813 ZNF814 ZNF816 ZNF821 ZNF823 ZNF827 ZNF829 ZNF83 ZNF830 ZNF831 ZNF835 ZNF836 ZNF837 ZNF84 ZNF841 ZNF843 ZNF844 ZNF845 ZNF846 ZNF85 ZNF850 ZNF852 ZNF853 ZNF860 ZNF865 ZNF875 ZNF878 ZNF879 ZNF880 ZNF883 ZNF888 ZNF891 ZNF90 ZNF91 ZNF92 ZNF93 ZNF98 ZNF99 ZSCAN1 ZSCAN10 ZSCAN12 ZSCAN16 ZSCAN18 ZSCAN2 ZSCAN20 ZSCAN21 ZSCAN22 ZSCAN23 ZSCAN25 ZSCAN26 ZSCAN29 ZSCAN30 ZSCAN31 ZSCAN32 ZSCAN4 ZSCAN5A ZSCAN5B ZSCAN5C ZSCAN9 ZUP1 ZXDA ZXDB ZXDC ZZZ3

Column: Table_3.xlsx-Hoja1-Unnamed_0
Caption: changed in expression level, representing the genes which were used in subsequent analyses ( **Supplementary Table S3**)  Click here for additional data file
Genes (137): AMOTL2 ANKRD12 APC ARL5B ASCL2 ATOH8 ATRX BANP BCL2 BCL6 BRD10 BTG2 C11orf65 CCDC148 CCDC88A CCN2 CCNF CD244 CDC6 CENPE CHAC1 CHADL CHD9 CHRM4 CLK4 COL6A1 CREBL2 CREBRF CWC22 DCLK2 DDIT3 DERL2 DGCR8 DHFR DUSP1 DUSP8 ECE2 EFCAB7 EGR3 ESF1 FAM135A FILIP1L FNIP2 FOS FOSB FOXP2 FRAT2 FRMD4B FZD4 GADD45A GAS1 GEM GMEB2 GORAB GPR176 GSTA2 H4C12 HES1 HFM1 HLTF HMGA2 HMGCR ID2 IDI1 IER5L KBTBD8 KIF20B KTN1 LFNG LIN7A LINGO1 LMBRD2 LMNB1 LMX1B LRRK2 MAFF MBLAC2 MDGA2 MIDN MSMO1 MTHFD2 MYH7B MYRIP N4BP2 NAA16 NBEA NHS OXLD1 PARD3B PHF1 PKNOX1 PLP1 PPIAL4A PPIG PSD3 RASAL2 RASL11A RELT RGPD3 RMI2 RORB RTN4RL1 SAMD4A SCLT1 SEC24A SGIP1 SGK1 SH3KBP1 SLC50A1 SLCO5A1 SLF1 SMAD6 STK36 SYNC SYNPO TBC1D2 TBC1D25 TECR TMPRSS6 TNRC18 TOMM6 TRIB1 TRPM7 TTBK2 TXNIP UNC45B VPS13A VPS13C WDR37 YOD1 ZFY ZNF202 ZNF236 ZNF239 ZNF534 ZNF569 ZSWIM3
